Paper: PMC7084737
Source: Rummagene, which extracts columns of genes from supplementary tables. Genes are given as human symbols even where the study used another organism, and not in the table's order.

Column: ijms-21-01602.nxml--Ensembl_ID
Caption: embryogenesis or the degree of functional redundancy during retinal development. This is illustrated in **Table 1**  Properties of human homeobox genes associated with inherited retinal diseases (IRDs) and secondary retinal malformationsENSG00000101126ENSG00000180318ENSG00000143418ENSG00000105392ENSG00000163666ENSG00000215612ENSG00000136944ENSG00000143995ENSG00000120149ENSG00000165588ENSG00000075891ENSG00000007372ENSG00000134438ENSG00000173976ENSG00000148704ENSG00000116035ENSG00000100987ENSG00000119614
Genes (18): ADNP ALX1 CERS2 CRX HESX1 HMX1 LMX1B MEIS1 MSX2 OTX2 PAX2 PAX6 RAX RAX2 VAX1 VAX2 VSX1 VSX2

Column: ijms-21-01602.nxml--Gene
Genes (17): ADNP ALX1 CERS2 CRX HESX1 HMX1 LMX1B MEIS1 MSX2 OTX2 PAX2 PAX6 RAX VAX1 VAX2 VSX1 VSX2
